Paper: PMC12072692
Source: Rummagene, which extracts columns of genes from supplementary tables. Genes are given as human symbols even where the study used another organism, and not in the table's order.

Column: ijms-26-04315.nxml-Table_1-Cytokine
Genes (7): IL10, IL15, IL17A, IL2, IL4, IL6, IL7
